Paper: PMC10765619
Source: Rummagene, which extracts columns of genes from supplementary tables. Genes are given as human symbols even where the study used another organism, and not in the table's order.

Column: 12864_2023_9925_MOESM1_ESM.xlsx-S8-Unnamed_6
Caption: The research animal in this part consists of 352 pigs from 2**1**  Additional file 1: Table S1. Primers and annealing temperatures used for PCRs in this research. Table S2. shRNA/siRNA target site of DKK2 gene. Table S3. Population size and resequencing depth of four pig breeds. Table S4. Quality control, mapping rate and coverage depth of 55 resequenced samples and 12 downloaded samples. Table S5. Results of SNP calling and annotation. Table S6. Statistics of common SNVs in each population. Table S7. Corresponding cross-validation error of presumed ancestral population. Table S8. Shaziling pigs' unique selected candidate genes. Table S9. GO (MF) analysis of S unique selected genes. Table S10. KEGG pathway analysis of S unique selected genes. Table S11. IBD analysis via S-BS-BS. Table S12. GO enrichment of candidate genes of IBD analysis via S-BS-DBS. Table S13. KEGG enrichment of candidate genes of IBD analysis via S-BS-DBS. Table S14. Resequencing data of downloaded Individuals for DKK2 selective swwep analysis. Table S15. Selective sweep analysis of Shaziling pigs and other Chinese local pigs. Table S16. Selective sweep analysis of foerign pigs and Chinese local pigs. Table S17. Phenotypic traits data of Dabasha crossbred line. Table S18. SNP varitation of DKK2 gene
Genes (67): MYLK3, BICC1, PRMT9, GABRA4, INPP4B, CNNM3, ANP32A, PXDN, SLC44A5, RBM39, EIF4E, RBM46, MYRFL, TPO, DKK2, KANSL3, CD8B, MED30, RBM12, KRCC1, RAB11FIP2, PRDM10, TMEM45B, SPAG4, RAB3IP, DNAJA2, NFRKB, PLEKHS1, TMEM184C, NELL1, NFS1, ADH5, MEIKIN, CORO2B, FER1L5, SNX24, ACSL6, LRAT, CNNM4, RBM47, ROMO1, METAP1, PIGU, RMND5A, SNX2, LHX8, EPHA5, MAP1LC3A, CPNE1, PHF20, DYNLRB1, DCLRE1A, SMYD1, CD8A, LMAN2L, NRXN1, NRG3, ADH4, ARHGAP10, ADH1C, TMEM18, GABRB1, SORL1, ITCH, CSNK1G3, GPT2, NHLRC2

Column: 12864_2023_9925_MOESM1_ESM.xlsx-S9-Unnamed_7
Genes (21): LHX8, EIF4E, CORO2B, MED30, ADH4, DNAJA2, METAP1, NFS1, DYNLRB1, GABRA4, SNX24, DCLRE1A, GPT2, LRAT, RAB11FIP2, ACSL6, CD8B, INPP4B, MAP1LC3A, TPO, RBM47

Column: 12864_2023_9925_MOESM1_ESM.xlsx-S11-Unnamed_6
Genes (119): CLOCK, EPHB3, PDCL2, IFT81, P2RX7, PPTC7, EIF4G1, PARL, CLCN2, CCDC63, SLC39A10, RNF34, PDK1, TMEM41A, HOPX, DLX2, DVL3, HVCN1, MYL2, WIPF1, PAICS, ARL9, OVCH1, HERC2, GPN3, CCDC169, PAPSS1, ECE2, TMEM165, CAMKK2, CYBRD1, SLC25A14, VPS8, ABCF3, OLA1, CHRNA1, ATP2A2, CRACD, CDCA7, ELF4, CEP135, MAP6D1, ATP5MC3, SASH3, ANAPC5, ANAPC7, BCORL1, LNPK, ATF2, PPAT, MAP3K13, SPINK2, DYNC1I2, YEATS2, KDM2B, THPO, LIPH, SRP72, DKK2, TCTN1, AIFM1, SLC25A12, TRA2B, IGFBP7, P2RX4, SCRN3, EHHADH, ZNF280C, PSMD2, POLR2H, ITGA6, ETV5, RAD9B, AASDH, RAB33A, GPR155, CAMK2N2, CHN1, FAR2, NMU, MAGEF1, HIBCH, SMARCA1, UGGT1, LEF1, POLR2B, METAP1D, SENP2, UTP14A, TMTC1, HAT1, ABCC5, HADH, FAM131A, EIF2B5, CHRD, ARPC3, FAM216A, VPS29, MYO3B, APLN, ALG3, DLX1, OCRL, REST, CIRSR, ADGRL3, SP3, SPMAP2L, EXOC1, ERGIC2, AP2M1, SGMS2, PPP1CC, ZDHHC9, XPNPEP2, IGF2BP2, HS6ST1, SP9
